Paper: PMC10196687 (part 2 of 4)
Source: Rummagene, which extracts columns of genes from supplementary tables. Genes are given as human symbols even where the study used another organism, and not in the table's order.

Column: supplementary_file_6_ddad009.xlsx-Filtered_Gene_List_By_Modules-Row_Labels
Caption: Click here for additional data file
Genes (2071): HOXA5, LILRA6, R3HDM1, CTCFL, PPP1R14A, TGDS, HDAC6, ZNF775, JADE3, LMO2, FAIM2, POLDIP3, SLC24A2, GRM6, SOX4, ENTR1, CLXN, NRF1, NME5, ETV1, NAPA, BCAP29, BCL2L2-PABPN1, WDR5B, BCOR, TAB3, ALOX5AP, MNX1, COCH, NRG1, LRFN5, LHX4, PCSK2, SPTBN2, ZBTB35, STAT4, HOXA1, MOB3B, MYBL1, RNASE2, ENPP1, FLII, PLP2, VEPH1, PSMD9, BCL6, ABCG8, PLAGL1, WDR90, POLR3F, SLC25A23, ATF7IP, PYDC2, CEBPG, NIPBL, COX8A, HES7, ANLN, COX5B, ZNF326, KIAA0319, BRCA1, PPFIBP1, GAMT, FOXE1, ANG, GATA2, PRPS1, SLC32A1, EP300, NR1H3, HMX3, HABP4, NUDT14, IL6ST, FOXO6, PLSCR4, SREBF2, FKBP1C, TCOF1, STS, LRRC3B, ISYNA1, AGL, RELB, RAB2A, GCM1, ZSCAN26, TRDMT1, PAX4, NR2F1, PBX3, RPL31, RSF1, HS1BP3, WDR59, TJAP1, PPARG, DCTN5, CD180, ACSL1, LYPLA1, RPL7, CDC25B, PPCS, ARRDC4, LIN37, TAF9, SOX8, SOX10, FRS3, DHFR, SLC26A2, SLC26A6, ESX1, PIK3C3, BFSP1, CASC3, ZIC3, GRK3, RIPOR2, GPRC5B, ANO3, ZBTB17, LRRC8B, CDX4, TBX2, SLC1A4, SLC4A3, ADARB2, IL6, IL10RA, TOP1MT, SMAD3, IL12RB2, OAS3, BHLHE23, FGR, BACH1, GAB3, FN1, PAX5, FOXA3, CAPG, SSR2, PIK3R3, REG1B, SPI1, KLC1, PTPRN, GPR22, SMAD2, TM9SF4, RAI14, ENGASE, NECAP1, NFE2, TRAPPC2B, LHX5, NR2C2, STK25, TGFBI, ZNF385D, ZNF550, PTPRN2, DNAJA4, EGR3, ZNF282, ADGRL3, THAP1, SLC25A16, HMOX1, IL32, NSUN7, EML2, LITAF, CMTM7, S100A4, TOPORS, ZNF358, FAM107B, MMP14, MMD2, GRN, PIK3R2, KCNJ2, SPATA7, SEM1, ATP5PF, LRRC7, ZNF780B, CRIP3, ANKRD40, VAPA, KALRN, BNC2, YBX1, RRP1B, RPS15, ST6GAL2, SLFN12, MAPK8, FOXE3, CATSPERG, SNAP23, CEBPA, RPL19, ANTXR2, PITX1, BARHL1, MT1H, HOXC11, LAMB3, TRAF4, FLI1, ANKRD34C, TLX3, TFEB, ANXA11, CA2, ELAVL2, SART3, HIVEP2, C1QA, ASS1, S100A6, NDUFB7, RABGAP1L, HOXA13, RCAN1, CDIP1, SPINT2, ISCA2, A2ML1, CDK3, CRTC2, DUSP3, SLC7A8, ADAM23, THNSL1, DECR1, PTPN3, ZFPM2, MCHR2, SP5, TRNAU1AP, MED24, PGM1, MCM6, QDPR, SLC25A14, HLF, PLSCR1, CHST6, CRLF1, KLRG1, TBX21, MVD, SMIM17, SIDT1, ELAPOR2, PITX3, KRT17, E2F3, TMEM132D, HINFP, ARHGAP15, PIGZ, PELP1, SP6, CREB3L1, TKFC, NHLH1, SF3A2, FAM13C, MICU3, ZNF592, TMC7, MAFG, HOXC6, PRDX5, ELF1, STON1, B9D1, NPAS3, NR5A2, PHLPP1, ARPC1B, FOSL2, SAMD11, FAT2, EMX1, LGI1, IRX6, ELOVL4, LGMN, BMP5, GADD45A, TNIK, CSF3R, CTSZ, HSD17B1, DHRS4L2, CGREF1, CEBPE, PI4KA, SREBF1, KCMF1, TESPA1, FIBP, SMARCC2, RORA, TBC1D31, CDC37L1, REEP3, TFE3, RPL27, PCBP3, PARP9, FGF16, PLA1A, TAF1D, OSBPL7, NALF1, WDR37, H2BC7, SPIC, ME3, CHST3, LYRM9, TLE2, NPTXR, GALNS, HOXC13, NOL8, KIAA1958, MEF2D, SGK1, MEF2C, SMAD4, BARX1, RCC1, NRP2, RPS13, NFATC1, HNF4G, RYR3, FLRT2, NELL1, PKNOX1, DGKB, LMNB2, PCP4L1, STAT5A, PPP2R2B, REPIN1, ZSWIM8, SYT5, HLTF, MLLT10, PYGL, PRSS53, SINHCAF, SPAG16, SS18L1, CREB3L2, PPIC, RABGEF1, SEMA7A, GFUS, SHOX, ITFG1, SHISA2, DVL2, HERC5, KCNQ5, STAT2, CBX6, CUX1, BAZ1B, KCNJ13, ATP5MG, RPS15A, YPEL3, ITGA7, DENND5B, GRB10, NDUFB3, REST, ALG12, ENO1, CSTF3, DHX34, HOXA7, CLOCK, HCST, EXOC1, PRPF39, ACTL6B, CERS4, CLEC2L, TMEM126A, ITPKA, BHLHE41, PHKA2, DPYD, WARS2, FOSL1, PITPNM3, EIPR1, ZXDC, CCNH, MAST3, DZIP1, ZNRD2, RXRG, KCNF1, TMEM45A, TZMP1, DCLRE1C, STYK1, ESR1, DIPK2B, PIEZO2, HSPA2, NRXN3, AHNAK, VRK1, HAND2, ITGA10, RGS20, NUP188, BPTF, GCFC2, EFR3B, FAM50A, RBM4B, HRAS, CHAF1B, FLNA, PSMC3IP, AKAP3, HIP1, DZIP3, TBX1, NEK10, SOX15, ZNF221, NEFM, SLC5A1, BAZ1A, FBH1, ERAP2, SIGIRR, POU3F3, LRATD2, WT1, MYO18A, LAG3, PSME3IP1, RNF220, TARBP1, ZSCAN30, GLCCI1, GNB3, SF3B1, BCL11A, DNAL4, E2F6, MOSPD2, TTC8, UBE2L6, RNF128, PGAM1, NACC2, TUBG2, RAD51B, STAMBPL1, CPED1, TBXT, SEC24D, DNAH7, HMBOX1, NDN, SIPA1, MAP1LC3C, ICA1, CTNS, RTF1, TGIF1, TAL1, MAPK1, PLOD2, RPLP1, MCPH1, PRKX, HNRNPH1, ADAM15, SMG5, NBPF20, SIM1, RHBDD1, SAFB2, TEAD4, VPS39, ACTA2, PEX3, SCAMP3, TWIST2, MT1E, USP20, NFKB2, METTL25B, SKIC8, H3-3A, UNC5B, FIGLA, CAMTA1, NFATC4, MECOM, WSCD1, NINJ2, POU3F2, C11orf71, PPEF1, GDAP1L1, SMYD3, GAL3ST4, PMM1, IFT52, ZFP36L2, UCK2, CREB3L4, CMAS, SLC8A3, DDIT4, NKX3-2, NR3C2, ATF4, PTF1A, PIK3CB, GLI2, DSE, PTBP1, ACADSB, CKS1B, ARID3B, ARFGEF2, ELF4, FOXB2, CITED2, THOC7, LIMD1, DNA2, H1-3, LY96, MET, CASP7, C3, ZIC5, MTAP, ARL5B, NSD1, C8orf88, CYP26B1, TIMM23, ACTG1, PTX3, ETS2, RAB25, HOXD11, LRCH4, SEH1L, ITGAM, PEBP1, MOB4, RBM48, SIX2, SELENOP, GLOD4, SLCO4A1, GNG10, AHNAK2, UGGT2, LOXL2, PCF11, CTNNA2, F8, GNB5, LTF, ZBTB42, SLC35A1, MBD6, CREB1, GHR, PSMA2, ADGRB2, CHCHD7, SEC62, SLC25A44, POGLUT1, SOX7, CYRIA, ZNF23, CYP2C8, FCN3, FOXG1, LAMB1, PHF24, GATA4, FOS, HSD17B6, ASGR1, ATP6AP2, GNA15, FAM135B, TMEM109, CXCL14, INPP4A, TSPAN18, RFX5, RFX4, KIF3A, SMUG1, NR0B1, CYTH2, LIPF, MIXL1, SRY, FOXP1, PRDM1, PLCH1, HPGD, CFAP298, LYAR, UBAP1, IMMP1L, GLB1, DYSF, CDC40, TMEM64, MGAT2, MYOG, PPP1R12A, MIA, DDX39A, PELI2, PRPF19, RASAL1, VIP, OPA1, ITPK1, IQGAP1, ZBTB18, IL3, LEMD3, CHGB, FZD10, PTPRR, RORB, FBXW2, PLA2G7, CYB5B, SPARCL1, CTU2, NCEH1, TGFA, WDR83OS, FBXL16, ENTPD1, HPCAL4, NDUFA12, FOXS1, MYBL2, GMEB2, ZBTB10, MEIS2, ISX, SIRPA, CEBPB, TTC19, THSD7A, KLF8, PCSK1N, AP3B2, ARL3, SCN3B, BHLHE40, TRAF3IP3, PREP, RSPH14, ACP2, KHNYN, POLR2M, GABARAPL1, CD55, E4F1, OLFML3, SP7, QPCT, NGFR, ONECUT3, APLNR, MTMR1, MOCS2, TMEM268, HDGF, TCEAL2, SOX14, HAND1, GLIS1, TMEM231, CKAP5, BRIP1, ABCB1, IKZF1, NIPAL2, VPS41, CADPS, NBEA, STYXL1, NT5E, DIRAS3, ADA, LRRC1, SPA17, ACYP1, SHCBP1, COMT, CALD1, PDSS1, TFAP2B, TASP1, SEZ6L, MTF2, MBD5, ARNT2, UTP20, OTP, GH1, NUBPL, AKAP1, TRIT1, DNAJC1, RASA4B, NFIA, RTN1, ELF3, COX7C, VSX2, USF2, TULP3, FOXD3, SPC25, ALDH1A1, RNF217, ST18, TNFRSF1A, MT1F, GSC2, CREBBP, COX15, ETV7, VPS13A, NDNF, ARID5B, ANKH, SOSTDC1, BDNF, GFI1B, SLC38A10, FTH1, GAB1, CBX5, BACH2, NFE2L1, CDH4, DTX2, AKAP11, PAXBP1, ONECUT2, CBFB, SH3GL2, PTGS1, DGKA, PDIA2, PPARD, STX12, GNG3, HSF2, ZNF226, HEYL, SOX21, PAGE1, TNPO1, FGL2, RARB, CR1, CALCRL, ZNF24, KATNB1, GNAO1, SGPL1, NAMPT, ZSCAN2, CX3CL1, TNFAIP3, LGALS8, LRRC49, TYK2, LRP4, GIMAP1-GIMAP5, AP3M2, ESRRB, EGFL6, DSG2, NID2, ARID5A, PITX2, CLPB, CTBP2, IL1B, RGS16, RYBP, NPHP1, CDC20, FAM168A, AP2A2, ABCC1, OCA2, CXCL10, PCDH7, RPS7, PRDM4, CCDC82, ELK1, HDDC2, DENND6A, MRPS27, POU5F1B, TREM1, SLC4A2, RELN, NKX2-4, FOXB1, TNFAIP6, TBX10, RND3, CENPB, PIEZO1, HIRIP3, ATP5MK, TCF7L1, SERPINH1, SPOCK2, NUTF2, NIPSNAP3B, SNX13, CTCF, SPIB, MAF, TRPC4, DUSP22, TGIF2LY, SAMD4A, NRG4, INPP4B, TEAD3, E2F1, PBX1, COBL, TRIP10, KCNS1, SNAI3, ACSL6, TOMM6, CXCR4, UBE2V2, GBX1, ARL1, MAPK9, WNK1, PPA2, CACNG3, SLAMF1, DMRTA2, PIN1, NEUROD6, MC4R, OTX2, THOC1, CAMK1D, CDK2AP1, PITPNA, RCAN2, MFNG, STARD7, WDR45, FBXO21, MAP2K1, TMEM150C, ETV3, DLAT, ATP10A, SCG3, COMMD4, IRF8, WHRN, MLLT3, C1orf115, PARP3, RAPGEF3, MPZL2, IRF5, ADGRE5, BATF, POU1F1, PPBP, BMPER, CACYBP, GNPAT, ZNF365, BMP4, MT1G, IFITM1, PAX3, TREM2, SLCO4C1, COLGALT1, PTPRS, TMCC2, RNF31, EML6, MAPKAPK2, KLF7, FOXA2, MCF2, MANSC1, GJB6, NDRG1, HOXA9, TRPM7, CEP85, ZNF202, A2M, RPL7A, RPL28, DPP8, DMBX1, FOXJ2, LCP2, SPTAN1, NRXN1, VDR, HP, CNTNAP5, MISO1, ACAN, CD44, FOXP3, STARD13, DGUOK, SLC12A7, IRF2BP2, PPP2R1B, IRX4, CLEC10A, ETNPPL, TMEM168, TCF15, DOK1, ADRA2B, SH3BP2, ZNF449, YWHAH, ARHGEF11, MAFB, GATA1, MAP4K4, C3AR1, CNKSR2, SIPA1L1, FOLH1, FOXM1, DPP3, P4HTM, DDX31, BCL2, HIGD1B, DRAM1, STAT6, DENND11, HOXA6, ZNF35, PHOX2A, MYF6, FOXO3, MLXIP, YY2, MYOD1, ABI2, ANGPTL2, RALGDS, SV2B, INPP5A, IKBKB, RASGRP1, TIMM9, PPP3R1, SUPT20H, DDHD2, KLHL24, TTYH2, ARHGAP24, DOP1A, ABHD17B, POU4F3, MLXIPL, THRB, BMP1, NFYC, FOXI1, VPS4B, EBAG9, TBR1, ARPP21, PCSK5, CDS1, HSPB3, STOX1, LSM10, PLAG1, PHC1, UQCC1, RUNX3, SNAI2, PKNOX2, SHB, NME7, VASP, PHF21A, SOX2, S1PR5, ADAM22, PER2, HTR2A, NDUFA10, CRYM, GLP2R, SERF2, KCND2, PLEK, LARGE1, NKX6-1, ZDHHC11, TEAD1, MRPL1, NR1H2, HOXD10, ARHGEF4, YWHAZ, YY1, WFDC2, NFKBIA, MTSS1, MAP3K9, ZNF34, CAV1, NEK9, CDC5L, HOXA11, MAGED1, SERHL2, NAV2, KRI1, ETS1, STK38, NREP, LSM5, GFI1, TMEM140, ANKRD6, P2RX4, NRL, PSMG1, PHLDB2, MYO16, ZNRF2, PRKCB, PHOX2B, MPPED2, HOXB6, HOXD1, MOBP, POU2F1, CHRM3, FOXI2, IRX1, CEBPD, UGGT1, SLC19A3, FOXC2, KCNS3, MSL1, SMARCC1, DKK3, SNRNP25, MLKL, TRIM21, SMYD2, TBP, NFIC, OSTN, AP1S3, TRIQK, APOD, ERG, MAX, SAMHD1, NR1H4, LRRK1, EMX2, DYNC1H1, OARD1, GBP2, CSF1, LDHAL6B, PHACTR4, TMEM115, CHD9, LHX3, SMTN, TTC3, ZIC1, ZNF75D, FAM193B, SLC25A20, ATP6V1E1, ZC3H18, PHF11, CSNK1D, ATF7, CLIP3, ERBB4, PPARA, BCKDK, COX7A2L, ATP5MC1, NUP210, BLVRA, PNP, GEM, GRIA3, YIPF1, DPRX, HNF1B, PPM1D, FBXO3, CTSS, CYRIB, E2F4, ZIC2, DAO, WWC3, BLVRB, RPL39L, KLF1, NCS1, MYL6B, SP2, BABAM2, VAV1, CPOX, COBLL1, FBXO16, UBA5, PHTF2, DNMT1, HOXB9, TRIM36, FOXD2, CACNA1D, GLUD1, MYC, UBE3A, MCM4, KDM5B, PLCG1, CCDC167, DDAH1, CSF3, ZNF10, PRSS8, NDUFA9, ARK2C, PEX7, NECAB2, PAK3, ERH, POLA1, CEP152, CCZ1, GSTM1, SELL, PLOD3, RAX, HOXB8, SLC17A7, NKX2-6, SPZ1, INVS, HOXD3, ZFAND2A, TBX19, DDX23, KCNH8, RORC, ATP6V0E2, HHIP, TFAP2A, CD22, SCAPER, HNF4A, INSYN2B, MID1IP1, UNCX, CUL2, NKD2, TIPRL, ELOA, LDLRAP1, ASXL1, AHCYL1, HOXD12, SLC25A4, MZF1, FCHO1, RELA, FGFR2, MYH1, HNF1A, IMPACT, POU3F1, PAX1, KCND3, GRHL1, RPS26, GPR4, NR3C1, CNKSR3, TAGLN3, SUPT3H, HEY2, SPDL1, ATF3, OLR1, TMEM229A, EOLA2, MN1, STAB1, SOCS6, POLR3B, FAM76A, PDE7B, ORC1, HOXD8, DMXL2, COG8, SHC1, FAM161B, C21orf91, PSMD11, CEP104, EMP3, NFYA, RAPH1, ELAPOR1, TP53, ACVR1C, IFI30, CITED1, IRX5, TPM1, SALL1, TTC21B, PAX9, MEF2A, CLSTN1, MPHOSPH9, CC2D2B, NR4A2, HES1, ESRRA, GALNT11, CAPN3, PRKAA2, EFHD1, PARPBP, BCL6B, MSL2, XPA, CLEC4A, AATF, HCAR3, ZNF200, LHX6, CHML, TAF4, PPP1R7, RPS19, ATP6V1C2, STAT3, ARHGEF33, INSM1, PTPRM, PLEKHB2, ITCH, RPS12, MSRB1, EIF2AK2, PTPRG, PTHLH, SPEF2, CLK3, FZD5, UAP1, ZFP28, SDCCAG8, SOX13, NR2F2, STAT5B, ORC6, THBS2, RREB1, KLF15, SYNE1, FGFR1, FUCA1, AP1G2, BCL11B, MRTFB, RPGRIP1L, NPFF, GMPS, B4GALT6, H2BC18, TCAF1, RFX7, PREB, ZBBX, OFD1, MAFF, AIRE, HOXD9, TRIM56, ZNF589, SASH3, CCNC, BIVM-ERCC5, SASH1, SLC44A1, AP1S2, HBEGF, SLIT1, HOXB13, ATCAY, MYLIP, PDIA6, FOSB, GIPR, MPZL1, HSPA6, NR4A1, TAF1C, CADM3, SLC2A2, OLIG2, LTBP1, MSR1, RAB4B, DYNC1I1, ZNF76, FSTL4, RFX6, RPS6, IRF2, GSTM4, PLCL2, VPS29, FOXH1, CRYBG1, NFKBIZ, PLCB1, PCSK6, APBA2, CIMIP6, CD9, MAP9, LRRFIP2, DHRS9, MANBAL, SCAMP2, IRF7, SAP30L, FCGR2A, POU4F2, APLN, MSX2, NFAT5, RPL30, IRF3, IRF1, NR1I2, SERPINE2, PROX1, SCN11A, GSC, GRM7, NOTO, MORC2, NRN1, CCP110, DPP6, TMUB1, VPS37C, CNMD, CNPY2, DHODH, VPS35L, LRP12, FOXD4, SH3BP4, ATP2B4, APBB2, PAN2, STAM2, GRINA, PSMA1, RSAD1, L3MBTL1, NEURL1, HOXC8, SP100, TGFB3, ZNF565, REC8, TMEM177, FEV, ATXN2L, HOXB4, TLX1, PLAAT1, ATP6V1A, LILRB4, IL21, APP, ORM2, LRP5, HHATL, KAT6A, MPP1, GRAMD1A, KMT5B, MRPL48, MRPS35, PCDHA5, CDK20, MAPK8IP2, PRDM5, C10orf88, ADIPOR2, GJA4, TXNDC9, CA4, KIF1C, SH3PXD2B, CFLAR, RBM6, RNASET2, EGR4, PDX1, MUL1, LRRC40, TFAP2D, GLDN, MESP1, ATP12A, ATRN, CFAP69, RGS4, FXYD5, ALX3, ZNF384, TBPL2, HOXB5, TBX5, DCTD, HAS2, KEAP1, EBNA1BP2, TIMP2, TFCP2, NDUFS1, GPI, EPHA3, C1R, ANGPTL4, SUN5, DMRT1, NFATC3, PISD, INPP5B, OXCT1, CDK14, POU2F2, ARHGEF9, ENO2, SLC22A23, KDM4C, RPS3, CCL20, SUB1, RBM38, TFDP3, GSTA4, MED14, SLC6A12, SPDEF, PPP2R5A, NKX2-1, HIVEP3, RAB40A, ABCA6, LETM2, MAOA, MC3R, DNAI7, FTSJ3, S100A13, LGALS9, GPS2, CD163, LYPD6B, CDRT4, STX10, NDUFA5, SLC6A1, GNB2, TMEM160, RGS7, LIPI, CYBB, TNIP2, RPS10-NUDT3, F2RL3, PIGA, PDK2, MFSD2B, NFIX, MTR, LHX8, ACE, COL8A2, CLDN11, FOXD4L5, TEF, DNPH1, CCDC61, MICAL2, PIK3CD, CDH12, PTPN13, ETV6, GLRA3, KMT2C, NDUFS3, KLF3, TPD52L1, SYNC, IRF4, GMNN, TRPC1, TAS2R3, ARID1A, PPIH, SBNO2, ARNT, SLC23A1, DHRS11, PSD3, PRKCSH, SYN1, HOXA10, HMX2, BIRC3, QRICH1, PAFAH2, UCHL1, SV2C, PPP1R2, RTN4RL2, HIC2, HERC6, CASP9, PGAM2, MPST, SPP1, RPL32, ANP32B, AFP, SIRAL2, SIX5, NCAPD2, TTC31, GATA3, SCTR, YEATS4, LRP2, TRIM54, SNAI1, RASGEF1B, TRIM62, ZHX2, CDH8, KLF9, ZFPL1, COX19, IL18BP, MXI1, MITF, ERF, TCERG1, SCN2A, OTUB2, DNAI4, FOXK2, SEC24A, ZNF667, EVX1, DMTN, C2orf68, SP110, HIPK2, EMC9, SFXN1, MED1, MSANTD3-TMEFF1, EBLN2, SH2B3, NIPA1, PHYHIP, RAP1A, TENM1, FCGR3A, TMC6, CERS2, CCBE1, PNPLA6, MOSPD3, KCNA1, ABCD4, PLXNC1, ZNF274, STAT1, ZFP69B, GPM6A, AGO3, ZDHHC18, ROS1, CD86, HOXB1, CA5B, NCAPG2, BRINP1, UBXN11, CETN2, DUXA, EOLA1, PABPC1L2B, SLC38A6, IFITM2, MEPCE, C9orf152, ARF5, ZSCAN9, TMEM39A, CHST7, CAMK1G, EXOC6, PPFIA4, HERC1, ZNF263, SOX9, CADPS2, ASTN1, ALOX15B, NPHP4, SRP9, TCF23, SERPINA5, MAN2A2, SPACDR, COLQ, ABTB3, MEIS1, UQCR11, ARHGAP17, MAD2L1, ZNF93, TP53I11, ATP5IF1, ULK1, CNOT1, PIGT, FHIT, MAP2K5, CLPTM1, UCHL5, PCYOX1L, SORCS3, RASAL2, RUNX2, DDB1, WASF1, SEC61G, ATM, PCMT1, MLX, POU2F3, ZNF460, HES2, RPL27A, CRH, SRRT, DUSP9, ZNF232, SMC1A, ADAM19, CRLS1, PGR, RAPGEF6, SEC61A2, NEUROD4, CFAP221, SERPINE1, CPNE6, NDUFV1, TMEM125, CALM3, NUDT18, TCF7L2, P3H2, CRTAP, HSPA13, SPMIP6, CDX1, CDH10, KLF10, POU4F1, KBTBD2, FGF9, KIF24, MGST3, MAFA, DLD, TFAP4, PRKAR1B, FAM217A, MED20, SCRT1, CSRP1, HOXC10, NOBOX, FKBP14, ACOT8, TNRC6A, GSX1, P2RX7, OLFM4, E2F8, MID1, ZSCAN4, DNAJB6, DENND4C, RGCC, ICA1L, USP45, TLCD1, RPS14, B3GAT1, SMARCA4, FOXF2, CSMD1, RHBDF1, DYNC2H1, FXYD6, ZNF683, JUN, HNRNPA1, MLEC, RAD51C, LRP1B, TP63, HMGB3, CIRBP, HOXA2, IRF9, CDC7, C12orf43, CDK5R2, SLC25A48, EPB41L1, AOPEP, MKNK2, TRMT10B, UQCR10, ATP6V0E1, SOS1, MAP3K3, MESP2, EVX2, GABRG2, PAK5, MAPK10, LAT2, EN2, TAL2, SHISA9, JUNB, SRM, GATA6, REEP1, NHEJ1, C16orf54, PRKAR2B, TPT1, RFC3, TTC39C, XK, LILRA2, SPG7, ATP9B, LMAN2L, APEX1, PWP1, DDX17, PXDC1, PABPC1, TXNDC5, ZNF442, TFAP2C, PFKP, PIK3R1, THRA, DNAJA1, DMD, CDH20, LRP10, LY6H, MRTO4, CTBP1, CDC42, ACTR3, OLIG3, NRIP1, HP1BP3, AGK, MT2A, FOXI3, CHRDL1, ALX1, PRKD2, PLK2, JUND, RPL23A, NEUROG3, RFX3, OR51E2, RAB30, CTSA, ATF2, AP4S1, ZPBP, BOLA3, SIRT2, FOXA1, PTAFR, OLA1, MAPK3, RPH3A, CAPN2, PTS, CUX2, GATA5, TBX4, DDX25, ELF5, PAM, TERF2IP, EFHD2, HS2ST1, SPRED1, RSPH3, NEUROG1, CARD9, ISG20, GABPA, GPX4, LRRC8D, PRAF2, EFR3A, MYBPC1, DYNC2LI1, TSPAN7, NKX3-1, SATB1, ATF1, FSIP1, NUAK2, LRRTM2, INSR, ADAMTS1, AZGP1, SLCO3A1, SOX18, FRAS1, GNMT, APEH, TULP4, ZNF92, PAK6, MTHFD1, CRTAC1, JPT2, KNOP1, TOLLIP, FOXO4, NR5A1, NPC1, EFNA2, DOCK3, CLN3, ATRNL1, DNAJB1, WDR17, VAMP2, MAPK7, CDX2, RPAP1, DHRS7B, HSD11B1L, PCDHGC5, VSX1, HSF4, ECHDC2, TMEM200A, HS3ST3B1, MSTO1, RARA, HOXD13, HES6, LYPD6, TMEM106A, ATMIN, STXBP2, AVL9, CGGBP1, DMKN, HOPX, LEF1, GNA13, CKB, CD34, TP73, LHX9, DDX27, HTR1B, GSAP, SCAMP1, CPLANE1, AMACR, FOXD4L3, EN1, AAR2, PHYHIPL, JADE2, DDI2, CD82, TCF21, ACVR2B, MYB, FLNC, RPL26, ANGPT2, TENM4, CHUK, IMPA1, NFKB1, FES, RNASEH2B, RNMT, NFATC2, FOXD4L1, IL2, SPCS1, CAMLG, PSEN2, TBX20, ELN, MTF1, BLTP3B, AUP1, LHX2, DDIT3, RFX8, RBPJ, PAX2, SOX11, CAV2, ZIC4, PPFIBP2, NEURL2, UNC13A, COPG1, BLM, METTL8, TIMCC, SNX32, MAFK, HOXC9, ETV5, POGLUT2, VEZF1, ABHD4, PGRMC1, NFYB, ADAM17, ARID3C, UBIAD1, FOXQ1, TTN, GPC5, OLFML2B, BANP, HMG20B, HEY1, GRIN2A, CLDN16, CRLF3, ALDH1A3, MRPS18A, NKX2-3, SLC44A5, DTNB, ZBTB33, PLA2G4C, G0S2, CHST5, BAALC, OTULIN, EOMES, ANXA6, SATB2, BARHL2, ARMCX5, RBFA, MZT2A, XBP1, RXRA, LIMD2, LYRM1
